Gene lists read by software from the paper's tables and supplementary files (Rummagene). Names were converted to human gene symbols, whatever the organism studied; row order is not kept.

Genes (2265): FTH1 RWDD4 RNF34 MMD EBP VMA21 REEP5 PTPN12 SUMF2 NUP85 MC1R CCDC32 TMEM243 MANF HAT1 SRSF3 ZBTB25 POLR2G VPS72 ISG15 MALSU1 KIFC1 CLDN23 WDR45 TAMM41 CTIF EFNB2 KIF20B TIMM23 ZNF296 VIL1 INTS4 CKS2 RSRC1 STAT2 ADARB1 FCMR HYOU1 CCNB1 LEF1 MTPN PPP1CB HMMR SEMA6A DENND11 GNL2 CFAP70 BEX4 PRICKLE4 ZHX2 GNL3 FYCO1 PPFIA2 CCDC9B FOXK1 C17orf58 NOA1 FBXW11 SPATA20 RAB35 EXT2 BORCS7 CLCN3 SPOUT1 SEMA4F IL27RA ATOSA GGH PNISR SNRPA1 KIF13B GHR SELENOP HCRTR2 ASNS BAMBI EPCAM POC1A MIEF2 BCL2L12 SNRPF GAGE6 HERPUD1 FAM32A PHAF1 MTERF3 TUBA1A EXTL2 NFKBIE LUZP2 MARS2 ANKRD12 HMG20A NME1-NME2 PLOD2 RGS10 MFSD6 PCNX1 TAX1BP1 NEIL3 ATP5MC1 PSRC1 SSX4 CIB2 GAGE4 ATP6V0A2 CEP20 UFSP2 EDNRA NFKBIZ FXR1 SCAPER TMED7 WDR77 IGSF9 TMEM131 CHRNA5 SELENOI NANS PIGW RBSN PSMA6 ACSM3 SDC4 TOR3A FHDC1 VPS37A COL9A2 ECT2 MCM10 KCND2 ZNF721 CREG1 GTF3C3 TBCCD1 MTCH2 PSMD9 LTBR YIPF3 KDM2A DISC1 PHACTR2 RAB25 URGCP TEDC1 ELOC GLI3 MCCC1 ASAP1 MRPL36 RPAIN MARCKS GLRX5 FBH1 CCT5 CHCHD3 ELMO3 PNPT1 CD24 GMNN PUS1 SC5D ANGPTL4 TXNDC12 RAB10 ZBTB5 OTULIN ZDHHC14 ETFB HSPA5 NDFIP2 RPF2 ACCS KLF9 ZSCAN2 FPR1 DAPL1 JMJD1C NGF UGT2B17 TAL2 TYMS NAA15 EIF2A BANF1 CSRNP3 ARHGEF7 CHTF8 MTFP1 KCTD6 NDUFS7 PGAM1 OVOL2 GADD45B MYDGF TRIOBP NDUFB6 GAGE12J RNF19A RHEB EXD2 NRIP1 CENPP PHKB SLC45A3 MT1A ZPR1 GINS4 CAMLG CMIP TSPAN8 ITGAE PRAME EIF3H CENPK SH3KBP1 RFX5 EXTL3 UGT2B15 NUDT2 RORC PCBD1 METTL3 IFT122 STAG1 CEP55 UBE2C PRSS21 DHX9 TMEM62 RPA2 CENPM KNTC1 GINS3 PROS1 HAUS4 RFC3 MTX1 C9orf40 BARD1 PIMREG MPZL2 FKRP RPL5 MTHFD1L ZNF630 TMEM70 SLC27A2 IFT27 TMED5 TACC2 GRIN1 RAB5A DACH2 PPFIA1 ZNF189 ZNF559 ELMOD1 CPNE3 MICOS13 ST6GAL1 SLITRK1 ARHGAP21 CAPRIN1 SCAMP3 LRRC4C RDH13 NDUFB3 MRPL17 NUP93 RERE WDHD1 RECQL KBTBD8 SS18L2 PPIP5K1 ISOC2 CAT UQCR10 PLS3 RAD51C TMEM88 SETBP1 PHLDA3 FDFT1 PHF3 TUFT1 SEC11C RAB3GAP2 ACAA1 PRDM4 DNLZ ACTR5 APH1B RAB13 ZNF25 IFI35 FKBP5 G3BP2 RAB24 PINX1 VCPKMT BNIPL PNMA8A DBN1 DNA2 KDM3B POLR2I GRB14 ALG10B TBX3 SAAL1 EVA1C CLSTN1 SSH3 TECR NME1 METTL9 BAD DLX1 DHRS7B GDF15 PLXNB1 CTSV RAB8A GABPB1 CCSAP CDK14 CALHM2 RPP40 ADORA1 ASGR1 IKZF4 YPEL3 RPS6KC1 PPP3CB PODXL2 EIF2S1 GANAB DHPS MMP16 ZNF594 KLHL12 MRPL18 CSE1L ANAPC11 EEF2 SYT4 SON RAD9A NCAPG PLIN3 ERCC1 PYGB EIF3G GHITM LYSMD4 DUSP22 GPATCH4 ETF1 UQCC4 LRCH4 NHP2 PIP4P1 GTPBP4 SET RPL15 SF3B6 MTX2 UFC1 SEC22B KDELR2 CKAP2L TUSC2 ZNF266 PERP EIF3F TYMP RNF181 PDZRN4 RWDD2A OSBPL5 LRRC49 ASH2L SRP14 PBX4 PIDD1 ZNF606 FKBP2 ZFP37 SLC2A12 TOR1AIP1 CENPF MED7 PEPD DNAJC22 PRELID1 CYB5B LCMT2 MRPS6 LOXL3 MAGEA6 ATRAID GOLGA7 TPM1 SIVA1 SYNM EMC3 CCNA2 POMT1 GGCT FSAF1 ZNF471 SMIM19 NAB1 GOLGA8B COX17 TMPRSS2 COL4A5 MTMR10 PTRH2 HACL1 IDNK BUB3 TUBG1 PPIA GASK1B ADK IFNGR2 SNRNP200 NCAPH2 RBMS2 MAP1LC3B KICS2 TNPO3 LRRC73 LONP1 EEF1B2 GPATCH2 RAC2 RPP21 COX7A2 SLC9A1 BPNT1 GABBR2 ZNF524 ZDHHC11 C4orf33 COA1 KDM2B SLC38A10 TPCN1 NMB CEP78 ERBB3 GRB10 ZNF584 TRAM1 FRS2 ATRIP VMA12 GCHFR MICB POLE2 NXT1 DLGAP5 ATP6V1E1 ARL6IP1 GTF2A2 MAPK1IP1L TMX1 UHMK1 ING2 SH3GLB1 ABHD6 SENP5 SRPRB ARHGAP32 NDUFB1 LARP4B KIF22 DIP2C ADPRHL1 TMED4 BMERB1 PPTC7 UQCRB SLITRK5 TMEM50B AP3S1 ATP5PD YTHDF3 XXYLT1 UQCRQ TIMM17A RXRB TMEM165 DNAJA4 SMC2 HYAL3 EMP3 CNTRL TSGA10 HNRNPAB SLC35B1 SNRNP40 PEX19 KIAA0513 AP1G2 CCNYL1 CHSY1 LIN52 ANXA1 GDPD3 IFT52 CTSC DPM2 SLC10A7 REX1BD NFE2L1 MT1E HIBCH CAPRIN2 ALG14 NBPF11 REEP2 OSBPL1A NIPAL3 ZNF282 RPL8 ATP8B2 RPL23A URB2 LRR1 DEF8 ZDHHC16 NUDT17 ABLIM1 PARP8 PLEKHA6 ZBTB9 SOSTDC1 PARPBP AMACR SMPDL3B PRR11 CFAP91 ECH1 PTPDC1 AMOT CTNNA1 AHI1 SORL1 BRD3 POLR3K DIABLO DYNLT3 CSRNP2 APOBEC3B TUT4 TRAF3IP2 RASA1 AGA GFOD1 PSMB3 THOC5 TSTD1 REM2 MRGBP ZNF518A KCMF1 TRAPPC2 SRI RO60 SCRN1 COX6B1 GRIK2 SYNJ2BP LIN9 KAT2B NFS1 NMU PRPF31 UBE2I SLCO2A1 MT1G PC MCM8 RSPRY1 DHX40 GRAMD2B RAB5IF CRACR2B HK2 TJP3 TFRC TLL1 TGIF1 CSNK2A2 KIF18A SLC18B1 ABHD3 SCYL3 CENPI FRAS1 FZD3 NTAQ1 C11orf71 AR MGST3 MSRB3 CKS1B WBP11 PRKCD HACD2 GPR37 LUC7L3 CCNB2 DIAPH2 PRPS1 HAUS8 SLC47A1 TMEM101 PKNOX1 ENY2 PRIM1 IMPA2 AIF1L NDC1 ARHGEF39 SORD EFNB3 C2orf15 SH3GLB2 AKT1 KCTD9 MPDZ S100PBP ANO6 FAM13A PTCD2 TRMU ERCC8 PLA2G3 ASB8 CASZ1 MPRIP MVP DEPDC1B SELENBP1 XBP1 CBLB PDCD5 GAS1 TRIM13 TMEM64 NOLC1 PAXBP1 UBE2M CTAGE15 DHRS2 IFT172 MRPL14 ZBTB42 HOXA13 TCEAL4 UBE2E2 DYNC1I2 PCMT1 PKIB YIF1B SLITRK3 TEX264 SMNDC1 DBI WFS1 PTPN13 SMARCE1 FBXO5 NTPCR RPL4 EPN1 HAGH METTL4 SRSF7 ITGB1BP1 PCNA POLR1G COPS6 ANGEL2 AIMP2 BIRC5 COLEC12 CAMSAP2 NUP50 BRK1 FN3KRP CDC20 CBX2 C1orf53 MZT1 NKX3-1 WDR76 GAGE12F ATP10A KLK4 RPUSD4 VKORC1L1 RPS15 FAM219B FBXO16 GAGE12I RPS4X IMMP2L PHF19 TRIM52 RPS6KB1 CHKB OIP5 MYO5C BCOR GMPR2 RFXAP PANK3 NDUFA11 SELENOK GINS2 TMEM123 HELLS ATP6V0B CHCHD4 NIPA2 ERCC5 ARNT2 PATE2 BBS9 RAD51AP1 RITA1 POLR2D NDUFAB1 SH2B1 PRCP FOXO4 RAN GPC6 BNIP1 SGPP1 PARP3 BKGD SERPINI1 RPL34 TMEM59 MYH9 TNPO2 TTF2 ERBB2 ARMCX6 AP2S1 DRAP1 DTL SLC25A3 KYAT3 RPL17 SGO1 ENC1 ATP2B4 SAGE1 EMC1 ZNF33B RAB9A TLCD3A GAGE5 MVK ACADVL LAMB2 RUMY4 NELFE SPC25 REEP6 SAMD11 SSR1 SLBP MRPL46 ASB6 DNAAF9 HNRNPF IGFLR1 H3-3B CDC25A TMEM167A BRMS1L STRADB CPAP UNG BMP6 SNRPB SSX2 CFAP20 ZNF32 MOCOS GALNT3 CBFA2T2 ZNF704 PTCH1 SIPA1L2 ORC1 CETN3 PANK4 COX8A RGS2 MAGED1 MTMR11 OTULINL ATP7A CDCA5 TCEA3 PAQR4 EFNA1 CPSF4 FASTKD4 MRPL23 NDC80 EXOC7 MT1X SAPCD2 SMARCC2 CUX1 RMI1 METTL13 SRSF8 DBNDD2 ZNF415 PCM1 ANKS1B DGKA IGFALS ANTXR1 MED27 TPI1 SCN2A NKIRAS2 NKTR ATPAF1 CSNK1G3 FSTL3 RAB2B DNAJC9 PDCL3 PPP1R12B ZMYM1 ERCC6L COIL DNAJB6 IMMP1L EGFR LAGE3 FSCN1 UBE2H HENMT1 SRSF1 C2orf76 MAP1B FRAT2 TIMM9 ARLN NME2 IRX1 AKAP11 RUNDC3B MME CDH7 RBM39 KIF23 LPL ISOC1 SUGP2 WDR5 LMBRD1 NUSAP1 NUCKS1 IFI27L2 TSPAN12 THAP10 ELF5 CYB5R5 PIGC BOLA2 HECTD4 CTNNBIP1 PSMC1 ANKRD13A RLIG1 TPST1 CENPO RALYL IFT88 GLRX PFDN6 CCNE2 FKBP11 PTOV1 CTPS1 MFAP3 RPS24 TBC1D9B DNAJC3 TACO1 PDSS1 PLAGL2 TATDN3 TMSB4X CALML4 RFC2 TP53RK SETDB2 EIF2D PSMC4 KIF15 UBXN8 FIRRM GK PAK1 EBAG9 OGA XPOT HASPIN WDR83OS TOM1L1 UBAP1 KISS1R ZNF671 QDPR JPT1 ZFYVE21 TPRG1L CDC25C MAL2 ATP5MC3 DIAPH3 TMEFF2 NICN1 NUCLEOLIN PDIA6 GNG4 SNRNP25 EXOC4 PGP EPB41L1 PTS TSPAN3 TIGAR ACO1 IL11RA SKP2 TOP2B CHD4 TPM3 PIERCE1 CEP15 PLGRKT UHRF1 LSM2 EOLA2 NAV3 ZNF605 NCAPG2 PRPF4 PDE6D PPIH CCNB1IP1 NUDT6 TMEM201 STAP2 HIGD1A MRPS22 HMGN4 NCK1 CA11 FEN1 EEF1A1 SKA1 KIF11 CDCA4 RNASEH2A SOCS2 MAGOHB SNRPB2 RCC1 TMEM14A ABRAXAS2 CDT1 FAM50B ZDHHC17 AGGF1 ABCC5 BNIP3 METRNL NPTX1 SKA3 DCBLD2 ITGB8 NEK11 NT5C2 SDHAF1 SRSF2 LDAF1 AADAT CDRT4 DAD1 STAG2 POP4 MATN2 DPH5 SLC25A6 PRADC1 GADD45A PPM1N IFTAP SYNCRIP PTPRF ANAPC13 RBPMS APPL2 TMEM45B TUBA1B AHCY ADIRF RANBP1 CHRNA3 TMSB15B BARX1 PRAC1 CHUK TRIM26 IL17RC PPP2R2A TUBB4B HMGB2 TRIP6 TOMM5 KDM5D ATP6V0E1 NEO1 EFCAB11 SEC61B MRPS17 BORCS5 MKNK2 AHCTF1 NUMA1 TIMM21 FAM216A PDE12 ELP2 NDUFB8 FLNB IRAK1BP1 CCSER2 EIF3J RBM5 PPT2 SKP1 UPF2 BICDL2 MDGA1 MOSMO NR2F1 ZSCAN18 CIAPIN1 CMBL BCL7C MASTL PPWD1 HOXC13 DHDH AHCYL1 PTGR1 TMEM79 ANXA2R FAN1 CNOT1 OSBPL10 LETMD1 NEMP1 TTLL3 ARL1 CIPC CEP41 CCNG2 NOP56 PTP4A1 BAK1 MT1F NDUFA7 ZMIZ1 SOD2 INO80B ALG9 RSPH1 GPR180 FAM133B SPATA7 CHAF1B LAMP2 UBE2T ELL2 HOXB13 COL7A1 PRNP MLLT10 ADD3 WSB1 ZNF615 NDUFA1 SMDT1 PHTF1 SLC16A3 APEX1 EMC8 APEH IGBP1 MACF1 ZNF581 UBE4B RPS15A FAM89A RAE1 RPL37 TXNIP CENPE MTMR4 NIP7 ZFAND2A ACSL3 LMNA NIBAN1 TCEAL9 MDC1 HNRNPA2B1 RHOBTB3 DCAF6 SPIRE1 CEPT1 COX16 RPRML CDR2 H2AC25 CFDP1 KPNA3 DNAJC30 CHD1L ZBTB16 HSPB6 NOP53 OTUD6B ZNF77 SSU72 ZNF609 EPS15L1 SGSM1 USP36 BCL2L2 H2AC20 KGD4 AGBL5 AKAP13 SH3BGRL AK5 RNF24 GAGE12C ANLN GSTK1 SLC4A4 CDH1 SLC26A6 PIP4K2C METTL25 PSMC2 SLC2A8 MYOF ZFHX3 PRKCB BIVM MOAP1 ANKAR ST8SIA4 LYRM4 ELP3 APOLD1 PALS1 TTC14 RGL2 EPHA5 OSBPL3 ZNF385B MARF1 TEDC2 TICAM2 MPV17L2 RPN1 CLOCK MAFB PRKCSH ZNF184 PPP2R2C WDR19 SDR39U1 FERMT3 MRPL21 SLC9D1 MELK GOLM1 CPED1 HAUS7 NAMPT UBE3A ACAT1 DSG2 POLR1D AKR1A1 LENG1 ULK1 UBFD1 PLEKHB1 TRAK1 TRNT1 CNIH2 ATP6V1G2 ZNF670 RPL13 CHMP1B BTAF1 INTS3 TOB1 FOXN3 MKNK1 PYROXD2 SHTN1 ANKMY2 SETD3 RBFOX2 PNCK VBP1 KDM5A CSNK1G1 UCHL5 CRELD2 FUS RRP15 SNRPG KANSL2 CC2D2A UBE2E1 ARAP2 TIPARP CABCOCO1 PRMT6 UQCC5 PARL DEPDC1 BBS1 MRM2 GAGE12G TTC13 HES4 CCNE1 KDM5B TSEN34 DACH1 ERI2 PIM1 FAM111A TOPBP1 KHNYN CHRNB1 ELAPOR2 NDUFA12 DOCK3 NSMAF EYA3 NSDHL RRAS ZNF618 NUP107 TCEAL8 ACYP2 DDT MRRF POC5 M6PR KMT5A RPE TRIM5 STMN1 SPESP1 PRUNE2 TXN KDM6A FASTKD2 MRPS15 UBR7 FNBP1 MCM7 NUP62CL CDK19 ID3 ING4 CDC45 ATP2A2 RNASET2 BRCA1 GET4 LRRFIP2 RCAN1 THNSL2 GEMIN2 PCMTD2 ADGRL2 KIF24 RPL13A XPC C14orf93 SOX4 LXN ATF6 DAZAP2 CACYBP CPT1A MCM4 ATP9A PHKA2 PRKAA1 ATAD2 EBNA1BP2 DENND1A DERL1 MRPS27 PSTPIP2 TMSB15A TCEA2 ING3 SP110 SPDL1 C12orf76 ANKRD36B ACOT7 RTL10 RAB11FIP3 NEK2 S100A10 EOLA1 NCOA3 ENPP5 RPLP0 ABTB1 CREBBP GALNT4 ILF2 RBL2 CT45A5 PDIK1L CCNI DOK6 NLGN4Y LMNB1 POLD3 RIDA DLL3 MND1 EEF2KMT CCDC74B SCML2 SRRM1 RNF38 PMEPA1 MBTPS1 KDELR3 DYNLT2B PCDHB10 MAP1LC3A PCDH20 FOCAD CISD1 DUSP18 TAF9B LEO1 GCH1 MIS18A POLQ PLPP5 STEAP3 EIF4EBP2 ARHGAP10 MUC1 ARHGAP11A PON1 PKD2 CENPW RAB27A WDFY1 LRSAM1 NUDT1 MSX1 ATG3 SLC16A10 CBX7 DCTPP1 HERC1 PSMB10 DARS2 CROT UPP1 ATP5MG SNAI2 PLD6 BECN1 LRP8 SPC24 MRS2 YEATS2 NDUFB4 DDX42 ZNF134 PBK RBM41 LPIN2 HES6 SHD MRPS16 ITM2C ZBTB34 TPRKB DDX39A ECE2 SHPK DCK NECTIN3 SLC25A22 ATP5F1B EXO1 APEX2 RAD54L CDK1 SDHAF4 DPH3 WDR53 DPM1 BDP1 TOP1MT TEX30 CERS5 TRAIP PSMC3IP TBC1D19 SPAG1 BUB1B VPS33B WIF1 RSRP1 ESPL1 UFD1 U2AF2 DMAC1 SUPT3H NNT COX5B MATR3 CIRBP MR1 SDF2L1 GAGE2B PFKFB2 MRPS11 WDR13 TBCC PHF21A ORC6 CTSB MAGOH TMEM60 YWHAG GLB1L HOMER2 TBCB DYNC2H1 MSI2 TRAPPC2L MAD2L1 ZNF326 RXYLT1 DDIT4L IDS CANX CFAP36 CENPU MAPKAPK3 C1orf54 TMEM31 DSCC1 SMIM13 ADSS2 TNPO1 POP5 LAMTOR3 INCENP RPLP1 PAXX MESP1 RMND1 AURKAIP1 MRPL45 MEGF10 SLC66A3 CKLF DNAJC18 ELL3 TUBA3D ABR CCNDBP1 MRPS12 FAM13B PI4K2B CCDC14 N4BP2L2 UBXN1 VKORC1 RFC4 DNASE1L1 NDUFB2 MYCBP EMC4 TAS2R10 FANCB LCOR EPB41L2 TFAP2A CD19 HSP90B1 CCDC92 CUL2 MYO1B CTSL C5orf34 RBPJ YY1AP1 PNP GEN1 NDUFAF8 SEC61G SKIC3 DERL3 IDH3G DGUOK ATXN7L3B MKKS DNAJC12 DIXDC1 CLHC1 TAF12 PHF20L1 METTL1 RNGTT PNO1 CHEK1 JUP NELL2 MICAL1 SH3BGR TPM2 GCDH PEX11A PPAT MT2A PMPCB TRPS1 CEP164 SPOCK2 SGO2 NCBP1 CCNO HNMT MROH1 PRDX2 HSD17B14 TMEM219 CDCA2 TRANK1 BFAR ASCC3 PARP2 DDIAS APLN BASP1 ITPKB RAB27B ELAVL1 PRMT5 NDUFB7 DNAJC25 SMYD2 NAA38 STIP1 KNSTRN PRKD1 SPA17 ADAP2 TMEM44 ZG16B EEF1AKMT1 STK39 SP8 CCDC174 RAD23B CSK SMC4 MUC13 SACK1D ZDHHC13 COBL ATP23 SLC25A11 NETO2 CDC16 VHL CBX5 CAND1 RPL32 CNOT6 ANKRD36 MPC1 VPS51 FEM1C RFC5 GPC4 IFT140 PEX2 TXNDC17 RPL28 LRBA DALRD3 PLEKHA2 TMED2 COCH NHSL3 TSPOAP1 FAM168A VRK1 PCBP2 TUBA1C DCTD PSMD1 SI COXFA4L2 MPC2 GPER1 ACYP1 SCAMP1 SLC25A20 EXOSC9 CNTN3 SVIL NFIA PLA2G7 CHEK2 NBPF10 NDUFS5 PLPP6 LITAF LRTOMT C4orf46 NEDD4L IDH3B EZH2 NOP16 GPRC5C BRD10 OSER1 SPATA4 RNFT1 STYXL1 BAG5 MSRB1 RALGPS1 CDKN2D TMA7 GSTT1 TM2D2 ERGIC3 REEP3 LPXN TMEM160 GAS2L3 UBXN6 ZNF512 GSDMB DHFR2 MAT2B LIMA1 POLR3GL LRFN5 NUP37 ERH SDCBP FBXL2 NECTIN4 QPCTL EIF4EBP3 DCUN1D5 KIF1B GOSR2 ORMDL3 BLOC1S6 DEPTOR GRM2 TMEM98 ATP5PO UBL7 WDR59 PAICS MAP7 EXOSC3 MTHFD2 ZNF519 ABHD11 NRBF2 SMARCAD1 NXF2 CMC2 GTF2IRD1 HNRNPA0 ID1 TICRR PPP1R7 E2F2 RSL24D1 EXOSC7 EPHX4 SNU13 RMC1 RPL29 RETSAT PIGK PGM2L1 DDAH1 WARS1 AURKA HPN ATP5PF IL17RB KCNN2 NBN SIRT5 TIPE1 SLC11A2 NXPE3 ZNF827 AUH UFSP1 FCSK MTURN CREBRF FCGR2B ARMCX3 OGFR OCIAD2 BAZ2B ZNF502 ZNF345 GOT1 ZMYND19 CMTM7 PIAS2 SLC35D4 ZNF219 NPR2 PSMA3 COMMD1 PTTG1 RDH5 MTCH1 CAMKK2 SPRY1 ATP5MF NQO2 TBC1D31 MTBP ZBTB20 ISCA2 TUBGCP4 BRF2 TSLIG1 MCM6 RSL1D1 TECPR1 PLPP1 RNF141 GAGE12H CENPV LAMB1 PCNX4 GLIPR2 SSX3 HERC6 PLPBP RAB11A NDUFA9 MTFR2 TM4SF1 ABCB7 DMKN HCCS PSMD12 SLC17A7 CHLSN DGCR8 SLC20A1 PLS1 ECHDC2 NIPBL SPTAN1 DET1 FANCI COX14 RCC1L TULP4 C1orf159 FBLN1 GNL3L CAND2 RPS26 CARD19 FANCA CYC1 GPN2 CLP1 MMGT1 RBM47 CEP95 SPCS3 TOMM40 DDX23 FRMD8 TMC4 SREBF1 TLCD1 GLDN GPR63 DHX36 RNASE4 HJURP DENND5B AKIRIN1 SLIRP ACLY SLC3A2 CCN1 TAF13 ZMPSTE24 DDX46 MRPL55 FBXO32 TMEM11 RAD54B PHF11 RPA3 NCAM2 MRPL41 TLK2 AEN UGDH CDH18 METTL22 PGM2 ASF1B SALL2 TRIM36 LSM4 ASB9 STIL ALYREF CDCA3 NISCH FOXN2 P4HTM BRMS1 NIF3L1 ILKAP SNAPC5 TKT SUGP1 POLR2A SLC39A8 TRIP13 LRRC26 RPL3 RAF1 ENDOG KCTD12 RPL36 SCML1 ZNF277 PSME2 STRC ARPC5L DHODH CNDP2 DHRS4 APOL2 MCRIP1 HSDL2 GAL JPH3 DNALI1 XRCC3 P2RX7 RAPGEF6 UGGT2 ZBTB4 CBR3 BRINP1 ANKRD24 ZC3H4 ZNF586 TFPI TTK CKB TMEM69 NDUFB10 YRDC FLAD1 TTC6 PRMT1 RBBP8 TMX3 PRPH NUF2 S100A11 KIF20A NOP58 SRGAP2 GSR AK3 FAM43A SLC40A1 TMEM184A FNBP4 ATP1B1 TTC3 PTPN14 AGO1 MRPS23 GSTCD SPG11 HPGD DENND1B HRAS NBPF9 HBE1 NDUFA6 NAPG EME1 SYS1 CISD3 LRRC23 SRGAP3 SSX1 ELOVL6 TMEM208 TPD52L1 VIRMA MIA2 TSSC4 USP3 PEG3 GALNT11 RRS1 EEF1A2 LDLRAP1 WNK1 PAFAH2 CYTH1 HSPA14 COL5A2 VPS29 MTO1 OSTF1 TRAPPC12 TSC22D1 IFT38 RPS9 STX12 TIMM10 RACGAP1 NME7 ARID5B CCDC102A LPP CAMKV TIMM22 BSDC1 ADGRG6 ACTL6A NHERF1 ABCG1 UBE2O S100P ORC3 FIGNL1 ATP5ME DELE1 MRPL27 TRMT1L BLM CENPN CD44 MSL3 OXNAD1 EIF3L BCL2L1 ETFDH PAX6 BUB1 EMD PCDHA9 BTN3A1 HEATR5B MAPKAP1 MRPL20 DDHD2 DSTYK PCDHB2 CDH12 RBX1 RAD51 MPST PARP4 NUDCD3 DYM C1orf174 CCNH ZNF45 SLC25A15 HOOK2 BRIX1 SOX5 PTGES POMP PUM1 NTMT1 TMEM203 KPNA2 SSBP2 RRM2 RFX7 BORA SRRM4 HAUS1 CACNB3 PTH2 CDIPT RPL39L TMPO USP46 ZNF816 SPRTN CRYZL1 ALG8 ECI1 PEG10 ZC2HC1A KIF5C PRC1 TIMM29 FAM86B1 RUSC1 TRUB1 RPS7 SYTL2 SCIN KAT6A CYTH2 GARIN5A PITHD1 UGT8 ICA1 SLC35G1 JAKMIP3 RER1 PIGF H2AZ1 PCYT2 BRSK1 GOSR1 NFIB ADAP1 ABCA7 PTGFR CDC25B DERL2 TRIM56 RRP36 HNRNPDL STAU2 ZNF462 ACP3 UBXN4 ALB LYAR STEAP1 TP53BP1 VGLL4 CDC42 HMBS GTSE1 APIP CAMK2B HDAC3 WEE1 TFG ZNF274 ILK LPGAT1 CYB5A LYSMD2 PIK3IP1 IFT25 GPR160 YPEL5 PPM1B SERPINB6 DYNLRB2 PATJ AUNIP IFT43 EPHA1 ZWILCH ARFGEF1 GRPEL1 MOB1A ABHD15 S100A6 GLS MTHFD2L OAZ2 LSM3 LHX2 ENAH STXBP5 SPSB1 AP5M1 GOLGA3 BCL9 GLA MAD2L2 SLC7A2 RIOK3 MAP2K5 GABRB3 DNAI7 ZNRD2 FICD ACAT2 ZNF789 BOLA3 NGDN SYVN1 SLC46A1 CYP2R1 FOXO3 PDK3 RABL3 IMPDH2 POLR3G NPTX2 CDH23 C2CD2 KLHL42 RBM24 MPDU1 SLC35E3 RABL6 ZSWIM4 PAN3 TMEM45A STAM DCTN2 ZBTB10 DCXR ADAMTS6 HNRNPA1 ZNF217 ATG14 DNAJB11 EIF3D PRMT9 TARP RIT1 SRFBP1 BCAP31 DENND5A NT5DC1 BCCIP FST UGGT1 PSMB6 MMS19 PPP2R5A RAC1 CDKN3 ICAM3 ERI1 SUSD2 PLEKHA4 SVBP IGFBP3 BAZ1A POU2F1 ACAD11 FASN GFM1 LTA4H EIF3E PSMA2 ETFRF1 RPL12 MTMR3 BCL11A ATL3 DUSP23 NSMCE4A PDE4B INTS6 GPN3 LSM12 WWOX TCEAL1 RAB3GAP1 PNPLA7 MRPL51 FBXL20 CHAMP1 ALDH3A2 PMM1 CASP6 PSMD10 PRDX4 DNAAF5 HINFP TM9SF3 CYP27B1 PPOX AVEN SFXN1 GORAB PTRHD1 MRPL34 PPM1M NDUFAF3 WBP4 BTF3 FZD9 SLC31A2 SAC3D1 JARID2 YIPF1
Column: oncotarget-06-29782-s002.xlsx-CtrlEnzPos-AREnzNeg_adjP0_05_n-symbol
Caption: of AR and FOXA1 resulted in differential expression of respective 3085 and 2224 probes (**Supplementary Tables S1**)

Genes (1649): ERBB2 ANXA11 FAR2 ZFYVE27 ELMOD1 MB GANAB DLG2 CTSB SPDL1 CAVIN1 TMEM101 PSMG1 ALOX12B AUNIP EZH2 NUCLEOLIN OLFM3 BOLA2 KLF10 SELENOK TLE2 DNAJC3 ALDH1A3 CHCHD4 OXCT2 CDNF EIF3H NFKBIZ BCL3 SF1 SDC4 MAPKAPK5 RANBP1 EIF2D SLC46A3 ODAM ZWILCH KRT7 STAU2 FLRT2 P2RX6 NIPA2 RPL4 DDX42 PSMD10 HPN ZSCAN16 CYTH3 ANKRD16 C1orf116 ALB RPL26L1 PRCP GRPEL1 NKTR SLC27A1 PECR CCSER2 RAB27B STYXL1 DDX46 NUDT2 SLC7A8 NR2E3 INCENP SETD3 MYL5 FBXO30 UFSP2 ZNF326 IL11RA OSBPL3 EMC3 PLPP5 DDX18 CEBPA ADGRL2 U2AF2 CACYBP DIAPH2 SVBP FH PRAME PDE4D RNF34 RHOBTB2 ZBTB25 CCNDBP1 ARHGAP21 IRAK2 BORA FAR1 NDUFB3 BARD1 NUDCD3 PAX6 PGC CHCHD3 COLGALT1 RRS1 TBC1D9B TMX1 CMIP CISD2 HOPX ORC6 MATR3 EBPL DHX40 CRABP1 SEC23A MSRB3 NKX3-1 JUN OAF IDS RPL37 PDSS1 CENPP DIP2C SLC45A1 POMP HJURP CBX5 EMC6 OCIAD2 FAM20B MCCC1 C12orf43 PLIN3 COBL MFAP1 DEPTOR DPYSL2 BDP1 ACLY NMU DEPDC1B SNRPG ELL3 HYOU1 CENPN MAPKAP1 ZNF700 KIF3C S100A4 DYNLRB2 HASPIN MVP DDIAS CD44 MRPS22 MSRB1 H3-3B SON KDM2A HINFP CADPS2 BHLHE40 CRISPLD2 EEPD1 SIX4 DUSP5 RHOBTB3 PTPRE UBE2H KIF20A WDR7 DLX1 TNPO1 UBQLN1 EEF1B2 ACADVL PHACTR2 PRPF4 MICOS13 PHLDA3 PTRH1 RAB28 TMEM70 ACOX2 SLC45A3 SLC16A3 NDEL1 HMGB3 GSDMB NRXN2 ZNF83 IFT43 LPAR2 MRI1 ANXA2 FBXO5 MIMS2 TCEAL4 GGCT TMEM45A CALHM2 ARL2BP SLBP RPL12 AK3 TMED7 KRT15 SLC44A3 PLD6 ACAA2 OIP5 TMEFF2 GAGE12H MT1F SNRPB BNIP1 TMEM14B SMIM13 BCL2L1 CWF19L2 THNSL1 UBE2C COPS3 TXN MIX23 RUFY3 LTBP4 TAF4 TMEM167A SMARCC2 RPA3 CEP20 TBC1D8 STEAP1 DOCK6 OCEL1 RBX1 ATAD2 NOB1 MTMR11 LNPK NQO1 FBXO22 EPDR1 MMEL1 YARS1 SRSF1 HNRNPA1 PLOD2 STAM EPHX4 FNBP1 MAP3K6 ZNF34 TOMM22 ATP5MC1 TMSB15A CTNNBIP1 DNA2 VPS37A NEDD1 FAT1 SEZ6L2 IL17RC CPAP MYO5C FSCN1 ASF1A RNF121 CCSAP RINL EFHD1 ARHGAP11A RNGTT TPI1 PPP2R3A SLC38A10 TNC MED27 CTTN GNPTG RPS15 ESPL1 STXBP6 LY6G6C ZDHHC13 PABPC4L ECM1 RPL32 DNAJA1 CHRNB1 MTHFD2 GTF2A2 ERH SERPINE1 CYP4F22 MC1R AHNAK2 TGFBR2 FASTKD4 VPS37C EXOSC7 ATG3 GUCY1A2 SLC35G1 STK33 IFT122 APOLD1 PRNP PRSS23 RPS6KA1 ADGRG1 FBXO44 RGL2 MAP2K1 SCML2 WASL C1orf54 LRRC26 C5orf15 MFSD6 RPS26 ZNF385B GK RFC4 EGFR ARL1 YIF1B PSMD1 PAQR7 TMEM223 KHDRBS2 TP53INP1 ZNF518A ENOX1 AGPS CCN1 ZNF503 APEH CERT1 ERICH1 DTD2 WTAP PARP2 POMGNT1 TXNIP JPT1 CSRNP1 PEX6 EDN2 IRF6 XBP1 DHX29 XKR8 FKBP11 LRRC73 MRPL34 NUP107 NBPF11 PCDHB2 HYLS1 CCDC174 NDUFAF4 OGA EPG5 VLDLR TUBGCP4 NEK8 PDE9A UCN UBXN2B LEO1 AMACR MARS2 TPM1 SCNN1A PSMA3 PDK4 NIPA1 MST1 UBE2O PBX3 BRK1 FCGBP IFT57 NUMA1 ECI2 DHTKD1 MAGEA6 APOC1 RAB4B CCDC9B SNRPB2 DLX3 PSMC2 TMEM14A MARF1 MRPL13 C1orf115 CEBPB FOXO1 SLC16A8 LAMB2 MMD RFC2 NDC1 H1-0 NFKBIA ATXN7L3B SEC23B PGLYRP2 CHEK1 EFEMP1 UBE3A GOLGA7 TM4SF5 LETMD1 LONP1 AADAT BEX2 SPA17 RPS4X PDCD5 SNRPA1 SNRNP25 SUGP2 SENP5 BAG5 PTCH1 ZNF343 BECN1 GAGE2B FPR1 UGDH SMOX PNMA8A ERRFI1 MCM7 ACYP2 CENPW KLF12 BCAT2 NSL1 GNG4 CLCC1 PTPN14 DCK NDUFAB1 ZNF704 BIRC5 FAN1 MTHFD2L RPAIN HGSNAT RSPH1 OXCT1 EIF4EBP3 SYNE4 CKAP2L ASAP3 GPN3 RIC8B DDIT4 FIGNL1 LSP1 NDN ITGB1BP1 CCNE2 FOXD4 CERS5 CD24 PFDN5 ANKDD1A JMJD7-PLA2G4B CDK1 C12orf76 MKKS THOC5 PEX16 PARL DEFB132 CENPK PRKAA1 TRIP13 NCK1 NUSAP1 MICB NTPCR FXYD4 MRPL51 TWF2 ERI2 AIFM1 UCHL5 ABCA5 AVPI1 LITAF ADPGK ABHD14A NOLC1 DNAJB6 ILF2 MDC1 LAGE3 CADM4 RORC RARB STX12 PTGDS COPS6 ILF3 FAM120AOS RIT1 PIAS1 RNF144A C12orf75 RAC1 SLC25A3 SPRY4 FIRRM NCAPG2 TSPAN3 HDDC2 DHRS2 SSBP1 GHR POLR2A HOMER2 RTL8C ARV1 EXOSC9 CNN3 SKP2 ADGRG6 IGFBP1 LYAR RNF24 GTF2E1 FOXA1 SNUPN RGS10 CDC25C GPSM2 TAP1 CAND1 MBOAT2 ADORA2B PDE6D ATP2A2 METTL4 ATP6V1E2 G3BP2 VKORC1L1 ABCC3 ARL4A DTL TSPAN31 EIF3G SRSF3 VBP1 APEX1 ZBTB16 XRCC5 PRDM4 PIGW COIL UQCRB MUC13 ACAT2 PTRHD1 TMEM64 SPINT1 HEMK1 WSB1 ACTL6A PRPF31 STIL ZCRB1 NME1-NME2 COLEC12 GSTT1 GALT PRIM1 RAD51C NTAQ1 HSPA4L RACGAP1 NDUFA6 SLC35B1 NRBP2 ACOT11 ERCC1 RB1 PRR11 ANKRD36 CTAG1A WIZ GLMN CKS2 ONECUT2 PARP3 STRBP BUB3 TJP1 NPTX2 LMNTD2 DUSP12 FNTA AARS1 WDR13 CDIPT CNIH2 MAGEA1 GLUD1 AP3M1 GDPD5 NOTCH3 TSEN15 SOX13 SCGN CCNE1 TGM2 IFNGR1 SMCO4 ASNS MYH9 SDCBP SMARCD3 TMPO ALDH3A2 CUX1 CFDP1 BRIX1 PRC1 PIERCE1 SNAI2 TCEA2 NETO2 POC1A SLC30A5 ZBTB20 RNF145 UBE2V2 CDKN2A ISCA2 NDUFAF3 TFAP2A PSMD9 ACSL3 BANF1 PRSS21 P3H1 ZBTB5 WDFY1 OTUD3 CSNK2A2 CYTH1 MTFR2 LIN9 TNNC1 AKTIP ST7 SRSF2 FKBP5 CDK5R1 HNRNPR TBC1D31 TBX3 MT1G GGH INHBB RASD1 TMEM216 WDR20 ANKRD28 STMN1 YIPF1 H3-5 TTK KRT19 B3GLCT SET RRM2 PLPP1 SDHA RPL39L POLR1D CD68 LMNA CRABP2 TOB1 TRIM24 SCML1 EIF3J PNPLA7 IVNS1ABP CCDC138 CEP78 YRDC ARMC10 PPIH TENT5B TMEM125 FRMD8 RABL3 CYP1B1 CDS1 EDNRA PSMC4 PPCS MAPK1IP1L MARCKS S100A11 LDLRAD3 PSAT1 FOXD4L1 EVA1C MED8 RNF207 ELOC CDK7 LPGAT1 GFM1 BEX3 LYRM1 SSR1 POLQ S100A10 FMO4 MRPL20 CEP70 POLR3G DSCC1 VPS13A TMEM150A SMC2 FAM43A P2RX5 SEC61G DGKG PGAM1 PTTG1 TPMT MFSD2A ASL CNPY4 C1QTNF6 TMED5 GABRB3 RPS27L CCNB1IP1 ANLN IER3 PTS MARVELD3 RAB5IF KICS2 PPP2R2C ORC3 NPTX1 MPLKIP HSPB1 NCOA6 GLIPR2 S100P ITPRID2 ATOH8 NEK11 BLM PEX19 CALD1 FZD1 CFLAR RBBP8 C5 SERPINE2 DIABLO DHDH LGALS7B CLDN3 EEF1D PAFAH1B1 ERLIN1 NUDT1 SPCS3 RNFT2 CREG1 GMIP FAM217B ZNF618 KLHDC8B STEAP2 MCM8 SLC25A37 HERC4 YEATS2 DNAJC9 ARL6IP1 NECTIN3 DENND5A HLA-DQB1 CAMLG NDUFB4 INTS8 KBTBD11 LIN52 RAC2 PRKCD CFAP298 CNPY2 EHBP1 WIF1 NCR3LG1 LGALS7 CEP152 TTC13 RIOX1 CC2D2A PLEKHN1 DELE1 MBTPS2 FLOT1 MELK CYB5R5 HMGB2 KDM2B UBE2T CRIP2 CCNB2 SPSB2 XPO4 MKI67 ERF SLIT2 RAB3IP SAMD11 ASCL2 LIN54 MTERF3 TXNDC17 ETS2 ENOPH1 MINDY4 ACAA1 RWDD2A STX8 MFAP3 BCAR1 CDC25A IGBP1 UFD1 PMEL MYEOV TRIM56 RPUSD4 CAPRIN1 ATP5PF GALC PASK AUTS2 GAGE5 ERBB3 JMJD1C RAPGEF2 NDUFA12 CGGBP1 WDR59 DBR1 SKA1 RXRA HMBS METTL5 MST1R ELP6 THNSL2 COL4A5 CSK SNRPF E2F2 CCNA2 JAKMIP3 TARP CHPT1 PSKH1 MMS19 PXYLP1 ACAD11 KIF20B B4GALT1 ABCG1 ITGAE GET4 SRPK3 HLX GFI1 ILK SIRAL2 RMI1 SRPRB NCBP1 IDH3B PPP1R14B CD163L1 PRDX3 NETO1 SRSF7 HSD3B7 CCDC25 NEIL3 FAM220A PARP1 GNG10 SLIRP ABCF2 ABCC5 MTMR10 ADNP2 FOXO3 PDE12 GCH1 SS18L2 ATPSCKMT SPINK13 INMT GNL3 GEMIN2 ZSCAN10 IL17RB CYB5A TCEA3 CTSC NCAPG SYS1 CCDC85A RAN XPC PLEKHG4 WDR27 RND2 ELL2 SRRM4 SH2B1 SDR39U1 TOMM5 EPHA5 KIF23 POLR1H ALG9 ENC1 EEF2 SDF2L1 CERS6 TRIP6 ABHD17C HACD2 MAGOHB MRPS10 SPRY1 TEX30 LSM3 ST3GAL5 GCSH KHNYN IMPDH2 MT1A RPS9 HOOK1 VASN RPS6KB1 ITGB5 RPL13A GLRX CGRRF1 FAM222A MRRF JKAMP RPA2 NDUFAF6 TMX4 BCAR3 PEG3 CDCA3 LXN DENND2A SMIM14 RPL14 WDR45 CDKN3 NHSL3 MAP1LC3B C1orf53 PLEKHH1 NOP56 ABLIM3 PAQR6 LGALS4 BBS1 DARS2 BOLA3 AACS ACSS2 SUMF2 PTCD2 PRICKLE2 PPM1H DNASE1L1 BCL2L12 COA1 ZFP36 AEBP1 CFAP70 LBR CKAP5 DAD1 PARP4 PTPRF AEN MTMR4 EDA MCUB CA11 CAMP GBE1 PRUNE2 TMEM43 TNFRSF19 SORBS1 FLII LPP CHKB EXOC6 RNF31 DUSP2 ZNF589 TBCCD1 CHUK LEPROTL1 PDIA5 ECI1 SECISBP2L BNIP3 TMPRSS2 NFIC FASTKD2 DDX5 HAUS4 PLA2G3 CHODL KBTBD8 POLR3K TGFB3 SP110 SMC4 CCT7 CARNS1 KBTBD6 TSPO FYRD1 EEF1A2 KCTD6 STC1 MPC2 TIGAR HSPA14 ZMYM1 ZNF32 RNF38 PIP4K2A DYM KNSTRN MYO9B TBC1D2B ID1 SLC35D4 MT1H CCDC112 FBXO38 BLVRA GAGE12I CNOT11 CEP83 ASS1 LAPTM4B FOXK1 C5orf34 TIMP1 PGRMC2 SOCS2 ADAM17 TGFBR3 SLC11A2 PARP9 TTLL3 ATP6V0A2 NET1 TMC4 PRICKLE4 PAICS LIN7A ABTB1 CKS1B SACK1D KLC1 RRAS PDE7A LRRC40 HCFC1R1 PRR15L SLC67A1 BMERB1 ASAP1 TMEM121B ATL3 S100A6 PAPSS1 COMMD1 ASB6 LRRC8A GAGE4 CLIP1 RPRD1A RNASE4 GTF2H4 EXO1 PIP4P1 TUBG1 C1orf21 RPL23A SLTM MMP28 S100PBP GSTCD PTK7 BRD10 EEF1A1 N4BP2L2 STXBP5L HOOK2 UPK3BL1 MRPS12 GPER1 DFFA SMAGP PRKCSH CCDC6 DNAAF11 MTFR1 GAGE12F C2CD2 MYOF KIF18A TM7SF2 MGP NCAM2 RLIG1 SLC1A4 DIAPH3 CLIP2 TRNT1 CEP55 HIGD1A TOPBP1 RGCC MMGT1 PIP4K2C KLHL35 NPR3 RPN1 UBR7 PYROXD2 FOLH1 KANSL2 DMAC1 FLNB DPH5 EME1 SLCO2A1 TUFT1 ATP23 AP4B1 GCNT1 CUL2 SUSD2 KIF14 ZMPSTE24 TRIM37 NFE2L1 WDHD1 TRIM38 MKNK2 SAAL1 ALYREF GPC2 KIF11 BFAR AURKA NGDN TCEAL8 ASPM SERF1B CDC42 RFC3 MPC1 RDH11 TMEM201 VDAC3 CPAMD8 KCNN2 CCDC74B FXYD5 IFT25 ZNF518B CRISPLD1 ALS2CL EIF3D FAM86B1 PTBP3 COL13A1 ARLN RPAP2 LRR1 RAPGEF5 NFIB RAB23 COX8A ASPHD1 SYNCRIP ADORA1 PDIK1L POLD4 CSTF2 FBXO11 GEMIN8 CNOT1 NDUFB6 SLC41A3 SPDEF DCAF6 MED11 EIF2B1 HCCS SPC25 DNAJB11 ZBTB10 GPC4 CSTF1 FZD3 SLC46A1 PRPH SDCBP2 SELENBP1 AGFG1 RND3 GADD45B GUCY1B1 CEBPG NDUFAF8 NDRG1 SOCS4 BUB1 FOXN2 IFFO1 CENPE EIF3F CROT MIDN EPAS1 GLS PIGK AHNAK RIGI XRCC3 ST3GAL1 FBXW11 KISS1R ELMO3 KIF15 KLK3 LRP8 UGT8 LRCH4 HPGD ARHGEF39 ENO2 CDK10 CCT5 RBM5 RXYLT1 MCRIP1 CLIC3 CENPF CD164L2 PDIA6 ZNF471 ANKRD24 NADSYN1 FRS2 CETN3 ATP6V1E1 WEE1 MZT1 TMEM243 COX6B1 EBF2 RAB11FIP3 ME2 CISD3 TSC22D1 ABHD17B PFKFB2 SMS SLC16A14 RNF115 EBAG9 CEP95 HSBP1 HMGN2 TUT4 KPNA2 RPAP3 CD47 TNS3 TOP1MT PLA2G7 VARS2 MESP1 CALM2 UBAP1 HSPA5 RCC1 ZNF605 GALNT18 CENPO ELAPOR1 SHD PKD2 IGFBP3 RIMS3 RASL11B NDUFA9 RAB7B ATP2B4 TMSB15B NBL1 GATC STAT2 AK2 OXNAD1 PCNA S100A13 DOCK11 ZNF581 TRIM36 SNRNP27 ADK EFNB2 ITPR3 DIS3L PON1 HRCT1 H2AZ2 OTULINL DIXDC1 FAXDC2 PDK3 PRDX2 CLOCK KMT5A PBK RPL13 DLGAP5 TMEM126A STK40 KRTCAP3 DCBLD2 HES6 GAGE12J HNRNPA0 CCN2 EEF1E1 ING2 CALM1 NRCAM RDH5 EPCAM PIAS2 CLXN TPM2 GAS2L3 SEC14L4 HID1 PARPBP NAMPT QTMAN CLDND1 MPZL2 REEP1 CYTH2 DYNLL1 SLC16A10 HMMR SCPEP1 IRX3 FAM24B NDUFB8 LPL GABPB2 PLAUR KLF6 GDF15 RESF1 NOP53 GPNMB HSD11B2 PPIA ZBTB34 SSH3 ETFRF1 GPM6B PPFIBP1 VHL WDR19 ETNK2 BAD C14orf93 HSPA2 MRPS25 SLC27A2 RIPK2 SPATA33 WDR53 RAB8B USP36 SPINK5 H6PD RSRC1 PYGB AHCTF1 BGN CRYAB BAIAP2L1 MSL3 AKAP12 ZNF322 BTG1 ATPAF1 SAR1B ZSCAN18 PTH2 CEBPD KRT8 GRIN3A ZDHHC14 ALCAM MND1 PCMTD2 GMNN DCTD SFXN1 SPATA20 PDK1 DHX37 AURKAIP1 GPR180 POLB DDX39A IFT38 SPRTN GPR37 ST6GALNAC4 SMARCAD1 SLAIN1 HYAL1 MLEC UNC13A SPAG16 UQCRQ ANAPC11 LCMT1 LRRC49 NGF SGO1 HERPUD1 SSX2 SLC23A3 URGCP MCM10 NME1 INTS3 NDC80 APOO ZNF33B WWOX CCNB1 GPR160 ZNF207 WDR47 TRADD TMEM120A ZC2HC1A LTBR GCA STARD13 GOLGA8B TMEM45B CFAP69 ZBED5 MAP1LC3A HAUS8 ELP2 VPS29 DUSP10 ZNF25 MCRIP2 SLC39A8 ZG16B HERC5 NES ATP6V0B MAPRE2 TRAF3IP2 TOR1AIP1 EIF4A2 TIPE1 TUBA1A ANAPC5 TRIOBP GAGE6 SORD KLF13 TANGO2 TMT1B ESYT1 S100A9 RHBDD2 NUF2 OAZ3 VRK1 SUGP1 ZFP62 INTS12 RNF135 GABPB1 MPDU1 CDC42EP4 DOK4 FBXL2 FGGY RPL34 MORN2 SGO2 ABCC8 CRADD STRADB ISG15 CSE1L ZNF519 ZDHHC16 LEF1 DEF8 BSPRY RNF181 UPP1 DNAJB12 NEK2 IMMP1L CITED4 SORT1 OGFR ZNF394 ISOC1 INTS11 EOLA1 TRUB1 EBF1 RBMY1E MROH1 TCP1 HNRNPA2B1 LAMB3 KDELR2 CCDC32 SLC16A7 TMEM219 SLC20A1 CNOT8 HBE1 ZIC2 HNRNPD PLEKHA4 ECT2 SKA3 GUCY1A1 RHBDF1 SLC16A9 SLC22A23 PNISR PPT2 PPP1CB AP2S1 GAGE12G ERO1A CYB5B CTAGE15 TGM5 LPIN1 CDC42EP5 NEDD4L RPP25L KLC3 DALRD3 KITLG ZFP37 YIPF6 FAM234B MRPL18 PDE8B GAGE12C SEC11C NREP SP8 ECPAS TMEM44 NR1H2 COX17 EIF4G2 MYO1B CHEK2 GARIN5A SGK3 PSME2 CDCA2 SIRT5 OSBPL5 CALML4 C1GALT1C1 RASL10A ALG8 CHDH RAB35 PEBP4 PPP1R1B PNCK CFAP91 RMC1 POP4 NUP93 MACIR C1orf174 KIF1A C4orf46
Column: oncotarget-06-29782-s003.xlsx-CtrlEnzPos-FOXA1EnzPos_adjP0_05-symbol
Caption: resulted in differential expression of respective 3085 and 2224 probes (Supplementary Tables S1 and **S2**)

Paper: PMC4745762
